Paper: PMC2627914
Source: Rummagene, which extracts columns of genes from supplementary tables. Genes are given as human symbols even where the study used another organism, and not in the table's order.

Column: 1755-8794-1-63-S2.xls-Sheet1-Unnamed_6
Caption: using the Agilent one-color protocol. We used the class comparison feature of BRB-Array Tools [**2**]  Additional file 2Genes responding 4 hours after bystander treatment. Genes with significantly altered expression in bystander cells 4 hours after treatment  Click here for file
Genes (205): ABCD3, ABHD3, ADAM12, ADGRG1, AHR, AKT2, ALS2, ANKRD10, ANXA10, APCDD1, ARHGEF26, ATP6V1C1, B3GNT5, BCL2A1, BIRC3, BMP2, BMP4, BRINP3, BTG3, C2CD4B, C9orf72, CA13, CALHM2, CCK, CD36, CD55, CD69, CD7, CDC42, CHORDC1, CHRDL2, CLDN1, CNKSR3, CNTNAP3, COXFA4L3, CREB5, CSGALNACT2, CXCL1, CXCL10, CXCL2, CXCL3, CXCL5, CXCL6, CXCL8, DEPP1, DMKN, DNAJB4, DUSP2, DUSP5, EGFL6, ELANE, EMP1, EPB41L4B, EPHA4, EPHB3, EVI5L, FGF2, FMO2, FOSL1, FRMD4A, FRY, G0S2, G6PD, GABRA2, GADD45A, GADD45G, GCH1, GCLM, GDF10, GJB2, GPR68, H2AC6, HOXB5, HSD11B1, HSPA1A, ICAM1, IFNE, IL11, IL13RA2, IL1A, IL1B, IL32, IL33, IL6, IL7R, INHBA, IRAG1, IRAK3, IRF1, KAZALD1, KCNJ15, KIF26B, KYNU, LAMB3, LCK, LIF, LPCAT1, LRP8, LRRC8B, MAN1C1, MAPK6, MAPT, MCTP1, MIDN, MMP1, MMP10, MMP3, MRPS6, MT1A, MT1B, MT1E, MT1G, MT1H, MT1M, MT1X, MT2A, MYBL1, MYH11, NAMPT, NFKB1, NFKBIZ, NKX3-1, NR1D1, OGDHL, OLFML2B, OPRL1, OSGIN2, PAQR8, PELO, PHEX, PIGA, PIGL, PIK3C2B, PLA2G4A, PLCL2, PLEK2, PNPLA8, POPDC3, POSTN, PRKACB, PTGES, PTGFR, PTGS2, PTH1R, PTK7, PTPRE, PTPRJ, RAB11FIP1, RAB18, RABGGTB, RASD1, RBM24, RELB, RGMA, RGS4, RGS9, RIF1, RIPK2, RNF128, S100P, SALL4, SAT1, SCN2B, SEMA4D, SERPINB2, SLC16A3, SLC16A6, SLC20A1, SLC30A1, SLC39A14, SLC39A8, SLC4A7, SLC5A3, SLC6A15, SLC7A11, SMAD6, SNCA, SOD2, SOWAHD, SRSF12, STC1, STOML1, SULF2, TBX4, TCIM, TESC, THAP5, TMCC2, TNFAIP3, TNFSF4, TOX, TREM1, TSLP, TUT7, UBASH3B, UTP25, VSTM2L, WWOX, YES1, ZC3H12C, ZFHX2, ZFYVE16, ZNF254, ZNF267, ZSCAN18

Column: 1755-8794-1-63-S1.xls-Sheet1-Unnamed_6
Caption: the directly irradiated cells, 300 genes were differentially expressed (p < 0.005; Additional File **1**)  Additional file 1Genes responding 4 hours after 50 cGy direct Alpha particle irradiation. Genes with significantly altered expression in directly irradiated cells 4 hours after exposure to 50 cGy alpha particle irradiation  Click here for file
Genes (206): ADGRG1, AEN, AHR, AKT2, ANXA10, APC2, APCDD1, ARHGEF25, ASCC3, B3GNT5, BBC3, BCL11A, BCL2A1, BIRC3, BLOC1S2, BMP2, BRINP3, BTG2, BTG3, C2CD4B, C3orf52, C9orf72, CCK, CD69, CDKN1A, CLDN1, CNKSR3, COXFA4L3, CREB5, CTSZ, CXCL1, CXCL2, CXCL3, CXCL5, CXCL8, CYP26B1, DDIT4L, DDX43, DEPP1, DKK1, DPYSL2, DUSP2, DUSP5, E2F7, ELANE, EMP1, EPB41L4B, EPHB3, EVI5L, EYA3, FAM20A, FAM50B, FAS, FDXR, FGF2, FKBP10, FRMD4A, FZD2, FZD4, G0S2, G6PD, GADD45A, GADD45G, GAS1, GCH1, GCLM, GDF10, GDF15, GDNF, GK, GPATCH2L, GPR68, H2AC6, HOXA5, HOXB3, HOXB5, HSD11B1, HSPA1A, HSPA4L, ICAM1, IFNE, IL11, IL12A, IL13RA2, IL16, IL1A, IL1B, IL32, IL33, IL6, INHBA, IRF1, ITPR3, JADE2, KAZALD1, KCNK3, KIF26B, KYNU, LAMB3, LAMC2, LIF, LRFN3, LRP8, LRRC8B, MDFI, MDM2, MIDN, MMP1, MMP10, MMP3, MN1, MRPS6, MT1A, MT1B, MT1E, MT1G, MT1H, MT1M, MT1X, MT2A, MYBL1, MYPN, NAMPT, NCF2, NEFM, NFE2, NFKBIZ, NKX3-1, NR1D1, NR3C2, NYNRIN, OLFML2B, OPRL1, OR11A1, OSBPL3, OSGIN2, PBX2, PER1, PIDD1, PIERCE2, PLA2G4A, PLCL2, PLEK2, PLEKHA6, PLEKHF1, PLK3, POLH, POPDC3, POU5F1, PPP6R1, PRDM1, PRDM6, PTGES, PTGFR, PTGIS, PTGS2, PTH1R, PTK7, PTPRE, PXK, RASL11A, RELB, RGMA, RGS9, RNF128, RRM2B, S100P, SALL4, SAMD10, SAMD13, SAPCD2, SEMA4D, SERPINB2, SESN1, SLC16A3, SLC16A6, SLC30A1, SLC39A14, SLC39A8, SLC7A11, SMC5, SOD2, SOWAHD, SOX12, TBX4, TBX5, TCIM, TDRD10, TESC, THSD1, TIGAR, TMEM156, TMEM161B, TNFAIP3, TNFRSF10B, TNFRSF10C, TNS2, TOX, TRIAP1, TSLP, TUT7, VSTM2L, VWCE, WDR25, ZC3H12C, ZMAT3

Column: 1755-8794-1-63-S3.xls-Sheet1-Unnamed_2
Caption: direct or bystander exposure to 0.5 Gy alpha particles. In the directly irradiated cells, **3**  Additional file 3Genes responding 4 hours after treatment in both directly irradiated and bystander cells. Genes with significantly altered expression 4 hours after treatment in both directly irradiated and bystander cells  Click here for file
Genes (118): ADGRG1, AHR, AKT2, ANXA10, APCDD1, B3GNT5, BCL2A1, BIRC3, BMP2, BRINP3, BTG3, C2CD4B, C9orf72, CCK, CD69, CLDN1, CNKSR3, COXFA4L3, CREB5, CXCL1, CXCL2, CXCL3, CXCL5, CXCL8, DEPP1, DUSP2, DUSP5, ELANE, EMP1, EPB41L4B, EPHB3, EVI5L, FGF2, FRMD4A, G0S2, G6PD, GADD45A, GADD45G, GCH1, GCLM, GDF10, GPR68, H2AC6, HOXB5, HSD11B1, ICAM1, IFNE, IL11, IL13RA2, IL1A, IL1B, IL32, IL33, IL6, INHBA, IRF1, KAZALD1, KIF26B, KYNU, LAMB3, LIF, LRP8, LRRC8B, MIDN, MMP1, MMP10, MMP3, MRPS6, MT1A, MT1B, MT1E, MT1G, MT1H, MT1M, MT1X, MT2A, NAMPT, NFKBIZ, NKX3-1, NR1D1, OLFML2B, OPRL1, OSGIN2, PLA2G4A, PLCL2, PLEK2, POPDC3, PTGES, PTGFR, PTGS2, PTH1R, PTK7, PTPRE, RELB, RGMA, RGS9, RNF128, S100P, SALL4, SEMA4D, SERPINB2, SLC16A3, SLC16A6, SLC30A1, SLC39A14, SLC39A8, SLC7A11, SOD2, SOWAHD, TBX4, TCIM, TESC, TNFAIP3, TOX, TSLP, TUT7, VSTM2L, ZC3H12C

Column: 1755-8794-1-63.nxml--Gene_Symbol
Caption: the bystanders were also selected. These included p53-regulated genes such as MDM2, CDKN1A (p21/WAF1), GADD**4**  Comparison of relative gene expression by microarray and qRT-PCRGeneCDKN1AFDXRMDM2GADD45AGDNFDDB2ATF3FASGDF15IL6IL8IL1BIL1AIL33PTGS2CXCL2CXCL3CXCL5BCL2A1LIFFGF2POU5F1ICAM1MMP1MMP3MT1XMT1HTNFAIP3SOD2SERPINB2LAMB3KYNUGJA1GJB2DUSP2CARD9DKK1
Genes (47): ACTB, ATF3, BCL2A1, BMP2, CARD9, CDKN1A, CLDN1, CXCL2, CXCL3, CXCL5, CXCL8, DDB2, DKK1, DNAJC4, DUSP2, FAS, FDXR, FGF2, GADD45A, GAPDH, GDF15, GDNF, GJA1, GJB2, ICAM1, IL1A, IL1B, IL33, IL6, ITGA2, KYNU, LAMB3, LIF, MDM2, MMP1, MMP3, MT1H, MT1X, PCNA, POU5F1, PPIA, PTGS2, S100P, SERPINB2, SOD2, TNFAIP3, UBC

Column: 1755-8794-1-63.nxml--Unnamed_0
Genes (37): ATF3, BCL2A1, CARD9, CDKN1A, CXCL2, CXCL3, CXCL5, CXCL8, DDB2, DKK1, DUSP2, FAS, FDXR, FGF2, GADD45A, GDF15, GDNF, GJA1, GJB2, ICAM1, IL1A, IL1B, IL33, IL6, KYNU, LAMB3, LIF, MDM2, MMP1, MMP3, MT1H, MT1X, POU5F1, PTGS2, SERPINB2, SOD2, TNFAIP3
